Paper: PMC12002928
Gene lists read by software from the paper's tables and supplementary files (Rummagene). Names were converted to human gene symbols, whatever the organism studied; row order is not kept.

Column: main.nxml-Table_1-Gene_symbol
Genes (7): GAPDH PGK1 VIM RPL19 TFRC ACTB RPL13
